Paper: PMC10063185
Source: Rummagene, which extracts columns of genes from supplementary tables. Genes are given as human symbols even where the study used another organism, and not in the table's order.

Column: cir-147-1097-s002.xlsx-Excel_File_S1-Unnamed_4
Genes (41): ALDH2, ARHGAP42, ATP2A2, ATP2B1, BCAS3, BORCS8-MEF2B, CACNA1D, CASZ1, CHLSN, CYP11B2, DOT1L, EML6, ENOSF1, FBRSL1, FGD5, FGF5, FIGN, FURIN, GNAS, GRB14, HLA-B, HNF4G, JPH2, KCNK3, LSP1, NDP, NFATC2, NHLRC2, NPNT, NPR3, NT5C2, PTK7, RNF213, RSPO3, SLC22A7, SLC4A7, SLK, SWAP70, TBX3, WNT2B, YES1
